Source: Rummagene, which extracts columns of genes from supplementary tables. Genes are given as human symbols even where the study used another organism, and not in the table's order.

Genes (14): APOA2, CFAP69, COX5B, CREB3L3, EIF4B, GSS, KEAP1, NDUFV1, NOS3, PRDX6, RPS18, SDHC, SLC6A9, TKFC
Column: mmc2.docx-0-Gene

Paper: PMC13721930
